Paper: PMC11425172
Gene lists read by software from the paper's tables and supplementary files (Rummagene). Names were converted to human gene symbols, whatever the organism studied; row order is not kept.

Column: mmc1.xlsx-marker_main_stable1-gene
Genes (1672): SKAP2, SRGAP2, SHANK2, TANC1, FRMD4B, EDN1, LRP1, ICOS, RFX3, MT1X, PGS1, HRH2, CDH13, DOCK8, COL8A1, APP, KLF5, ABLIM3, MAP7, ENOX1, GARRE1, NOTCH3, CTSG, NTN1, AEBP1, PPP1R3B, IFIT3, RRAD, PAG1, CFAP251, SAA1, SMCHD1, SPRY1, GFOD1, PTEN, FHIT, ARHGDIB, EPAS1, LCN2, NFIA, CTSB, ABHD2, AREG, PGRMC1, ITGAX, NSUN7, GPR183, NFKB1, AQP3, MYO5C, IL1RN, ADM, DPYD, HMGN3, ANP32A, AKT3, TMEM132C, ZBTB16, CTSZ, ADCY3, MME, RIPOR2, ODAD2, YPEL3, CCDC190, ROR1, AGBL4, LAPTM4A, FLI1, FYB2, WFDC2, SLA, CLEC2D, CASK, RGS18, NOS1AP, CFH, NAMPT, TLR4, PIERCE1, PLXNC1, CAV1, GABARAP, DENND2B, RASSF8, ACSL1, C9orf72, DRC3, FHAD1, MEIS2, CD6, INSIG1, CDK15, MAP1B, CCDC88A, SVEP1, YAP1, BCL11B, ROBO4, CDC42SE2, FAM3D, PLCXD3, MUSTN1, DYNLL1, MID1, SYNPO2, FHIP1A, H3-3B, C1S, SLC5A8, PLEKHG7, RTN1, CD34, SNX9, CYB5R4, ABHD5, MFAP4, IFT57, ARHGAP31, RSPH1, ZEB1, KAZN, DNAI2, DNAH11, C5AR1, CRYBG1, PDGFD, SIPA1L1, TIMP2, LYPD2, EHF, MECOM, GPNMB, LIFR, BAZ1A, SPINT2, NXN, PRDM1, PITPNC1, SPARCL1, RASGRP1, PTPRJ, RAB31, SPAG6, CFAP73, CSF2RB, FNBP1L, EPB41L4A, EMILIN2, CEMIP2, CD7, PPCDC, DUSP1, AQP9, C19orf33, STAB1, NPDC1, SNCG, GREB1L, PREX1, NPAS3, SORBS1, CLNK, RPS6KA2, MAF, THBS2, TBX3, ENPP2, CXCL17, STK17B, SLC5A3, HSPB1, F13A1, SELENOP, CD14, PIEZO2, GRK3, SERPINA1, DENND5A, TENT5C, FDCSP, CCL3, OSMR, BLVRB, TACR1, NUP98, ATP6V0C, PTK2, LMO2, ARHGEF40, IL1R2, TYROBP, EHD4, MAGI2, PLVAP, GLUL, GLCCI1, METRN, LGALS1, MYO1F, GRHL2, NPC2, PLPP2, ITGB2, AKAP6, ACKR1, PLEKHO1, SSH2, LIMCH1, ACACB, BRI3, ABCA8, VPS9D1, RORA, ITK, ZFP36L1, MS4A7, PROK2, CYYR1, RBKS, SAMHD1, PRKD1, CCL5, PPP1R16B, MFGE8, ROBO2, FNDC3B, ZEB2, TPD52L1, LUM, PDE4B, CCL4L2, PTPN13, FGD5, IER3, LEPROTL1, BMPR1B, MSLN, P2RY8, NEDD4L, ADGRB3, DNAH10, NUMB, SH2B3, CIBAR2, S100A6, TNFRSF10D, MNDA, TECPR2, PACSIN2, PKP4, LYST, CD9, STK33, NR4A2, CEBPD, DOCK10, ENAH, COTL1, TNFRSF1A, GPR65, TPST1, KCNT2, CCL11, LCP1, SELL, BEX3, JARID2, GALNT18, FKBP11, MMRN1, ARHGAP32, ADAM28, LRG1, PAK1, EGLN1, CFAP52, ITM2B, APBB2, SPATA17, PDGFRB, ALCAM, VASP, S100A2, CABCOCO1, ELF2, TLR1, PHC2, HCAR2, FMN1, VAV1, GNAI3, CFAP61, LMNB1, CCL18, SNTN, ALDH1A1, ELK3, DERL3, FN1, FZD4, CFAP157, MXD1, EDNRA, IGF1R, TM4SF18, ATP5IF1, TREM1, DSE, SAMD3, GALC, RIMS1, MANBA, MTUS1, HLA-DRB5, SSPN, SVIL, MX2, NEDD9, AQP5, SH3BGRL2, MEF2C, SH3BGRL3, CALHM6, MS4A8, ZNF438, CFAP46, ABCG2, LMCD1, USP15, PALM2AKAP2, PDE7A, RNF144B, TFEC, CNTNAP3B, CD37, PLAUR, MTMR3, PELI1, DIPK2B, ID1, G0S2, PAWR, ST6GALNAC3, STOX2, GALNT16, CLDN11, ALOX15, KRT17, RND3, ZBTB7C, RAPGEF4, SCGB1A1, PLEK, ATP6V0B, SERPING1, ITGA4, TFAP2A, SOX18, THY1, IGSF6, AGTPBP1, ARMC3, MGP, TBC1D14, CCDC78, GJA1, BICC1, DGAT2, CARD11, CYBB, PPP2R2B, CCL3L1, MUC5AC, SOD2, COL3A1, S100A10, CACNA1C, PDE7B, UBE2B, CHN1, FBN1, CNTN4, UBXN2B, TIE1, ETS1, CD86, AGR3, FCGR2B, PRKCQ, TMCC3, PLAT, SLC18A2, NFIB, MCL1, EDIL3, HLA-DQA1, CLIC6, PAX9, ABCB1, XPO6, PPP2R5C, RFX2, ATRNL1, DIP2B, FOSL2, CXCR6, CBLB, MSMB, SPAG17, RALGAPA2, ELAPOR1, VSIR, MYRIP, THSD4, RUNX2, KRT5, SRGAP3, ANK3, GPC6, FAM171A1, CFAP299, ANGPT1, NBL1, EMCN, PREX2, VCAN, HLA-DQB1, PDLIM5, OAZ1, PECAM1, FRZB, LCP2, TSGA10, PDE3B, IFITM2, C1QB, CLDN4, MGLL, LRRC17, KDM6B, HDC, COL15A1, HLA-DPA1, MDK, BGN, ACTB, CCN1, CLXN, CPM, EXPH5, SERPINB4, KCNMB2, IRAK3, LILRB3, TCF7L1, ST8SIA6, FMO1, C1R, NKG7, PRKG1, UBE2E2, ACTA2, DNAI4, DOCK9, ADAMTS1, EVI2B, GNAI2, RGL1, RHOG, GREM2, GRB2, AK5, IGFBP2, SAMD12, GRB10, CHD1, TMCC1, IGFBP5, TLL1, CLEC7A, MXRA5, RNF24, MRTFB, SMIM22, MRC1, FCAR, KCNJ15, ARL4C, PHACTR1, ANTXR1, TGFBR2, HLA-DRB1, STEAP4, GZMH, KRT15, TXN, NCOA1, SPA17, CD163, THEMIS, RNASE6, CEBPB, SDK1, LAMA2, NR4A3, CPVL, CD83, KLF4, LRP2, KIAA1217, MRC2, MAFB, NEK11, ANKUB1, FLNA, GSN, DAPK1, ACSL4, CTSH, CDHR3, DDAH1, CNOT6L, SPART, MAPK10, PRCP, PRRX2, SLPI, SLC16A10, JCHAIN, RBPJ, SYK, EZR, FABP6, RASGRF2, ECT2L, BTNL9, EFHD2, ZBBX, SNED1, SPMIP6, ZNF831, DPP6, MGAM, VPS37B, ECM2, ITGB5, CHST15, AFF3, FXYD3, LPP, PIK3R3, GBP2, TMSB10, PNPLA8, TMTC2, LY96, HTRA1, AIF1, PAPSS2, GPRIN3, SLCO3A1, RAB20, IGFBP6, ICAM1, AASS, ANKRD28, MT2A, SH3RF3, GZMA, PLPP3, TPP1, MS4A6A, TM4SF1, FAM110B, TMC8, BCL2, S100A11, DMD, DKK3, TRIM25, DNAI7, CFAP70, ASAP1, TMEM232, HPSE2, VWA3B, TBXAS1, COL18A1, RDH10, PLCB1, FGFR1, NBN, DMXL2, MS4A4A, PTPRE, ITGAL, MACROD2, PPP1R42, TMC5, F8, TFCP2L1, CLDN5, PTPRC, CAVIN1, AP2A2, VWA5A, CES1, TUBB4B, MPEG1, LRP1B, F3, PLXND1, PDLIM1, COL5A1, ADGRL3, TCF7L2, NBEA, HCK, PTPRK, ACAP1, SERPINF1, SCG2, ATP1B3, CHST11, COL4A2, EXOC6, DSTN, CASP4, CD69, RHOQ, GNA13, RABGAP1L, ARHGAP10, DLG2, GLT1D1, DRC1, KCNE4, SAXO2, SYTL3, CETN2, IKZF1, RGS5, APOLD1, CKB, SELENOM, IER2, FCN1, DNAAF1, ATF6, CFAP47, PPDPF, PTN, NEK5, RARRES1, CFAP206, NECTIN2, FGL2, PLD5, EGFL7, MYO1B, FCGRT, DCN, CACHD1, CD96, PHF21A, SAT1, NAV3, RNF149, ADGRL2, SCNN1A, KANK3, GNG2, RNF152, BPIFA1, TRIB1, AOAH, RILPL2, CST3, HLA-DRA, ITGAE, CCL13, NUAK1, NTM, FPR1, SERPINB3, UBE2D1, CCDC85B, LHFPL6, MSRB3, TSPAN7, SPI1, PILRA, RCAN2, HYDIN, BMP5, PIP4K2A, ADGRA2, CD52, LGMN, CSF2RA, CHL1, RNASET2, TNC, PLEKHA5, CXCR4, CIMAP3, CCDC170, AP2S1, HLA-DMB, DAAM2, TIMP3, LRRC1, BCL2A1, HMOX1, MAN2B1, SLC38A1, TTC6, CPXM1, PLCH1, ZFHX3, SUSD6, C7, UBAP1, COL12A1, COL6A1, TACC1, PGM5, PRKCB, KRT19, GAS7, MYH10, VMO1, VSIG4, FIGN, ETF1, VWA3A, PTGS2, PCDH7, WDFY4, RASAL2, SLC25A37, EYA1, GNAQ, CCND3, PRRX1, GIMAP7, CSTB, AKAP12, PIP, CDS1, ESAM, CACNB2, SRGN, NWD1, KDR, TNFAIP3, INMT, ITGA8, FNIP1, HS3ST2, S100A8, MBNL1, CPE, GSTA1, FGR, CLEC1A, AK9, SMOC2, DYSF, HIF1A, PTMS, ODAM, PDZD2, DNALI1, BCL6, ASIP, GTPBP1, LDB2, IL6ST, USP32, IRS2, CYTH4, EPB41L3, HLA-DQA2, SCML4, SDCBP, FYN, EGR1, RDX, TSPAN9, ABLIM1, UTRN, KIAA2012, HOATZ, TALDO1, CXCL8, EYA4, CP, CNTN5, YBX1, PPFIA2, CREB5, LAMB1, PLXDC2, S100A12, TJP1, GRAMD2B, FCGR3B, FOXO3, ENTPD1, COLEC12, IFNGR2, HDAC9, NUPR1, ELL2, GSTP1, COL4A1, GNG11, PRKDC, RNASE1, EPHX1, PDE10A, SKAP1, DAB2, NEBL, RAB1A, NCF2, SLC16A12, SLC38A11, STX3, LTF, RBPMS, NFIL3, SHROOM4, COL11A1, DDR2, COL4A5, TUBA1B, DST, MET, DOCK4, CAVIN2, EGFR, CACNA1D, TEK, HLA-DPB1, SLC24A3, CXCL14, DUSP2, RNF13, ADGRE2, RIN2, PPM1L, COL1A1, SELE, CCDC85A, FMN2, CCN4, CLIC4, TET2, TCIM, ELMO1, MAML3, ACTR3, FFAR2, SLC12A6, FOLR2, USP53, HPGD, LAMA4, HCLS1, TMEM176B, IKZF3, TTC28, ADCY4, CFAP221, EMILIN1, ZHX3, DOCK1, IFIT2, CEP112, ELF3, STAT3, SHROOM3, PTPRF, ZFAND3, TTC29, TNS3, EBF1, FCER1G, TOX, VWF, CAPS, AGR2, RGS6, FREM1, PARP8, KIT, SLC11A1, RUNDC3B, CD53, RAI14, ADCYAP1, TPSAB1, ADGRF5, PRLR, CIMIP1, TMTC1, ATG7, BPIFB1, KLHL2, ALPK1, ADGRG6, DYNLRB2, ACP5, CYSTM1, LTBP1, CXCR2, CLEC4E, NOSTRIN, TRIO, PYHIN1, TNFSF13B, THBS1, HSP90AA1, EPB41L2, EPHB1, SOX5, RP1, OSM, SULF1, TMEM164, CCDC80, SFRP4, CRIP2, TPM2, FANK1, MARCHF1, MMP10, CCDC60, CSRNP1, SFRP2, CD3E, RGS10, SLC44A1, EMP1, ROR2, SESN3, MORN5, VIM, RPS27, RORB, CRACDL, SPATA18, FCER1A, ADAMTS2, SLCO2B1, SGIP1, INSR, FAM241A, CFAP210, C1QC, ZFPM2, CDH11, TXNDC5, ARPC1B, CFAP53, FTL, IFI27, MEGF9, RASGEF1B, CD79A, CDKN1C, ARHGEF28, FYB1, LYPD6B, BACE2, CPD, ADAMTSL1, BASP1, KRT18, WDR86, DNASE1L3, GNA14, CSRP2, PPP1R12B, KANK2, LIMS2, ALDH3A1, CCR1, GATA2, PROM1, IGFBP4, GNG10, RNF130, SPAG1, RGS2, TFRC, SKIL, NFKBIZ, ARHGAP26, CSGALNACT1, NR2F2, CFAP96, GLIS3, MUC5B, ITGB1, CCN2, CPQ, C1QA, CD59, PDGFRA, SSR4, STOM, C1orf162, ATP1A2, PLAC9, C6orf58, KIF26B, MCAM, PACRG, ERG, LRCH1, NIBAN1, IVNS1ABP, PDK4, R3HDM4, ANTXR2, CSF1R, CXCL12, FPR3, CHSY3, SASH1, ROBO1, ATP8B1, LAP3, GZMB, OMG, PRMT9, CNN3, JAM3, SH3BP5, CD4, ZSWIM6, TFF3, CHSY1, ATP2C2, PRKCH, CACNA2D3, DNAH6, PLTP, SMAD1, ANKRD44, PPIL6, TPM1, NALF1, MYH11, TLR2, CELF2, RASSF2, KLRB1, CYTIP, ADA2, GLT8D2, PIGR, TMEM154, TWIST1, CLEC10A, PTPRD, ID3, B3GNT5, DRC8, S100A9, SP140, ADAMTS9, ADAP2, RASSF5, CRABP2, PYGL, JUNB, PTGER3, ENPEP, FBXL5, ZFP36L2, TNFRSF1B, STX11, NFKBIA, SNTG2, CLEC14A, LRFN5, ISLR, PID1, ARHGAP15, PFKFB3, DSP, MPPED2, RYBP, AZGP1, CORO1A, EREG, TSTD1, FAM13C, EML4, CCL2, STAT4, SPAG9, LIMK2, SEC14L3, ANO2, ERBB4, MFSD1, ALDH7A1, RBFOX2, YBX3, FNBP1, KCTD12, TENM3, LYVE1, PERP, EFNA5, LCK, KLRK1, MAP3K19, LGALS2, PHLDB2, COL6A3, CYRIB, MTHFS, SLC8A1, C11orf96, GZMM, CFAP43, HYAL2, TC2N, ADAM12, RNF125, CRISPLD2, CSF3R, FCGR3A, MEIS1, NEK10, PDZRN4, FAM81B, RAP1GAP2, SLC45A4, FCGR2A, WWTR1, DNAH7, TRAF3IP3, CD247, CCDC30, UACA, ITGBL1, NRP2, CHRM3, SPON1, TUT7, PARVA, MAP2K1, TSHZ2, STK4, KLF12, CTSS, ARRB2, DNM3, RAPGEF5, MSR1, RABGEF1, TAGLN2, PTAFR, CNTN1, LYZ, LRRC4C, JAM2, RNF19B, ESRRG, PLCB4, DYNC2H1, SLFN12L, MMP2, CD55, SLIT3, SPARC, CCBE1, FCHSD2, COP1, CLMN, TTC39C, MUC16, ARPC5, ANKS1B, BRAF, P3H2, GPM6A, MXRA8, TYMP, NPL, SEMA3D, TGM2, LITAF, TAGLN, BNC2, ADGRE5, NID1, EPCAM, CDC42BPA, CD68, ZNF521, DOCK5, CLEC11A, ALOX5, FAM20A, SLC7A2, ENSA, PICALM, NRN1, SWAP70, RIPK2, THSD7A, B4GALT5, MUC1, FGF7, LGALS3, RAMP2, CD8A, CFAP95, MED13L, LTBP2, NTRK2, PCSK5, CD3G, PPFIBP1, ABCA13, DLC1, SPAG16, GUCY1A1, TNFRSF10C, TMEM176A, NTRK3, ZNF366, ID4, CFAP54, FKBP1A, WDR49, MZB1, ARHGAP6, MYLK, TOM1, KRT8, PDE3A, SEPTIN6, TPPP3, CPXM2, ARFGEF3, TCF4, PODXL, CMTM2, CFAP276, EYA2, PLEKHS1, TSPAN18, RUNX1T1, NOVA1, MBP, ALPL, RBMS3, CASS4, FILIP1L, DNAH12, MARCKS, FLT1, NRP1, MCC, AQP1, RUNX3, TNFAIP6, MT1E, VNN2, FOXP2, CD48, WDFY3, TCN1, ATP1B1, PDZRN3, GK, TPSB2, ZBTB20, CREM, ROPN1L, PTPN12, MGAT1, IL7R, ASAH1, MCF2L, ITGA5, EMB, SAMD4A, TRPS1, ITSN1, NDEL1, GABRB2, SCGB3A1, TUBA1A, HLA-DMA, SPEF2, MOK, CTSC, FOS, NABP1, ADGRG3, NCF1, PARD3B, CALD1, FPR2, OMD, BACH2, MORN2, MMRN2, IL1RAP, PTPRM, ABCA1, DNAH5, FTH1, CXCR1, PRF1, SIK3, MAGI1, CFAP144, ARL15, TACSTD2, LTB, INPP4B, CLDN7, ITGA9, MGST1, KRT7, CCDC146, ADAM15, ADGB, ULK4, NHERF2, ANXA2, IFITM3, GBP5, CAPN13, TIMP1, MUC4, APOC1, EBF3, PALMD, PBX1, MCTP1, RHOJ, TPM4, ASPN, SULF2, MYL9, SEPTIN11, IL1R1, RHEX, RBM47, IL18R1, CFAP90, PLA2R1, BMPR2, LTC4S, GCA, KANK1, DCLK1, STATH, PCDH17, ELOVL7, AFAP1L1, PAPPA, SBF2, SERPINI2, IRAG1, EVL, GMFG, BOC, NAV1, GZMK, HLA-E, SOX2, LAMC1, PRDX5, RNF150, SMAP2, ANXA1, TMEM71, ADIRF, SERPINB1, PDE11A, ECSCR, NHS, RHOBTB3, DNAH3, ATP1A1, TP63, EFCAB6, LMO7, FABP4, SAMSN1, BTG1, RAB7A, CD93, PRSS23, KIF21A, CD209, PCOLCE, ZNF331, CAPSL, MBOAT7, RASIP1, PIK3R5, CDH5, SORL1, PRDX1, FGF14, RYR2, SCGB2A1, MAP3K8, CFAP44, SORBS2, PTPN22, IL32, EGR3, MCTP2, CXCL2, VAMP8, NREP, LMNA, HPGDS, APOBEC3A, WNT5A, TNS1, IRF8, COL14A1, EVA1C, FBLN1, PEAK1, ERICH3, RALB, ARHGAP29, FBXL7, LMOD1, CXCL3, SYAP1, FLNB, RBP7, CMTM6, SPTBN1, CAMK4, CTSK, LRRK2, ECRG4, FGD4, CTSD, PSAP, CR1, HCAR3, CYRIA, PTPN14, ADCY2, CPEB4, GAB2, CPA3, SLC9A9, CTDSPL, HEG1, ZFP36, CADPS, MYBL1, LRMDA, CADPS2, QKI, ZNF704, FSTL1, POSTN, TEKT1, LMNTD1, GASK1B, NR5A2, TRIM2, IL33, RIN3, LIMA1, FNIP2, MAST4, CEP126, EFHC1, PLPP1, ALDH1A2, SLC40A1, IQGAP2, IFNGR1, CKLF, CIMAP1B, LAMP5, MS4A2, SH3PXD2B, KIRREL1, MYO1E, CCDC39, CPPED1, NLRP3, CFAP69, GULP1, RPS29, ETS2, EPHA4, ZG16B, ZNF385D, CD2, DDX60L, CCDC3, CLMP, AP1S2, EFNB2, SGK1, LAIR1, GNLY, ANKFN1, FLRT2, PTPRG, HDGFL3, BACH1, CREG1, MYOF, NDRG1, RARRES2, TMSB4X, CACNA2D1, PLSCR1, BANK1, RASSF3, FRY, SLCO2A1, ITGA6, SEC14L1, STK17A, CNKSR3, H3-3A, HIPK3, PARD3, HMCN1, LRRIQ1, TGFBI, BCAM, BTG2, HSPG2, TFPI, KYNU, NCOR2, APOD, IRF1, KCNIP1, VMP1, TGFBR3, ALOX5AP, AUTS2, SELP, RGS13, SLIT2, CALCRL, DMBT1, LPCAT2, KLF7, EHBP1, CAMK1D, ENG, PLEKHG1, COL6A2, SNX10, CCL14, DNAI1, LYN, UBE2R2, ATP2B1, CTSL, CD3D, CLU, ADAMTS12, KALRN, KLRD1, COL1A2, IGFBP7, NUCB2, ERGIC1, ABI3BP, SLC1A3, GRN, FRMD6, ARL4A, CIB1, PAX3, SPOCK2, PSD3, SOD3, CRIM1, PRICKLE1, SLC44A4, OLR1, CPNE8, NFE2L2, CD24, BMP2K, PYCARD, APBB1IP, ADAMTS6, HCST, SLC2A3, ADGRL4, TSPAN1, KLF2, TBL1X, PLSCR4, AKNA, FAT4, TSC22D1, FHL2, CD74, ACTN1, CHST9, OXNAD1, LAPTM5, LST1, PIK3R1, MGST2, SFRP1, ID2, PIK3C2A, ITPR2, ZMYND10, NAALADL2, PTPRB, APOE, CIITA, PNRC1, LIPA, SPATA6L, LIMS1, C8orf34, CYP4B1, COL5A2, PALLD, IFRD1, DCDC1, IFI30, DNAH9, LSAMP, RAMP3, DTHD1, SEMA6A, CCL4, NAV2, SETBP1, RUBCNL, TEAD1, IL1B, CST7, RHOH, CYB5A, RNF19A, TTYH3, A2M, SEMA5A, CSRP1, SHANK3, NNMT, TOGARAM2
